Paper: PMC7746392
Source: Rummagene, which extracts columns of genes from supplementary tables. Genes are given as human symbols even where the study used another organism, and not in the table's order.

Column: aging-12-104017-s002..xlsx-Sheet1-Supplementary_Table_1_IRGs_with_higher_variation_for_the_construction_of_immune-related_gene_pairs
Caption: genes are considered to have high variability and used to construct immune-related gene pairs (**Supplementary Table 1**)
Genes (209): ACTG1 ADIPOR2 ADM ANGPT1 ANGPTL2 ANGPTL4 APLN APOBEC3G APOD BMP2 BMP4 BMP6 BMP7 BMPR2 BPHL BST2 BTK C3 C3AR1 C5AR1 CALCRL CBLB CCL2 CCL21 CCL3 CCL5 CCL8 CCN1 CCN2 CD14 CD209 CD48 CD74 CD86 CKLF CLEC11A CRABP2 CSF1R CTSB CTSS CX3CL1 CXCL10 CXCL11 CXCL12 CXCL13 CXCL14 CXCL16 CXCL9 CXCR4 CYBB DCK DKK1 EBI3 EDNRA EIF2AK2 ENG ESM1 F2R FABP4 FABP5 FCER1G FCGRT FGFRL1 FGR FOS FPR1 GAL GBP2 GHR GMFG GNAI1 GPI GREM1 GRN HCK HCST HFE HLA-A HLA-B HLA-C HLA-DMA HLA-DMB HLA-DPA1 HLA-DPB1 HLA-DQA1 HLA-DQB1 HLA-DRA HLA-DRB1 HLA-E HLA-F HMOX1 HSPA4 HSPA6 IFI30 IFITM1 IFNAR1 IFNGR1 IGF2 IGF2R IL10RA IL11RA IL13RA1 IL17D IL18 IL2RB INHBB INPP5D IRF1 ITGB2 JAG1 LGMN LGR4 LIFR LTBP2 LTBP4 LYN LYZ MALT1 MIF MMP9 MX1 NCK2 NDRG1 NFKB1 NFKBIA NMB NR4A2 NRAS OASL OSMR PAK1 PDGFC PDGFD PDGFRA PDGFRB PDGFRL PI15 PIK3CA PLAAT4 PLAU PLAUR PLTP PLXNA1 PLXNA3 PLXNB1 PRF1 PRKCA PSMB8 PSMC5 PSMD14 PSMD6 PSME2 PTGDS PTGER4 PTN PTX3 RABEP1 RAC2 RAC3 RBP1 RBP4 RHOA RXRA S100A10 S100A11 S100A16 S100A3 S100A8 S100A9 SBDS SDC2 SDC4 SEMA3A SEMA3B SEMA4A SEMA4D SEMA5A SEMA6A SEMA6C SLIT2 SLPI SORT1 SPP1 STAT1 STC1 STC2 TAP1 TEK TFRC TGFB3 TGFBR3 THBS1 TLR7 TNC TNFAIP3 TNFRSF11B TNFRSF12A TNFRSF14 TNFRSF1B TNFRSF21 TNFRSF25 TNFSF10 TNFSF13B TPM2 TRIM22 TYK2 VEGFC WNT5A ZYX
